Paper: PMC13708943
Source: Rummagene, which extracts columns of genes from supplementary tables. Genes are given as human symbols even where the study used another organism, and not in the table's order.

Column: v1.xml-Table_2-Working_Condition; v1.xml-Table_4-Condition; v1.xml-Table_5-Condition
Genes (7): C2, C3, C4A, C5, C6, C7, C9
